Source: Rummagene, which extracts columns of genes from supplementary tables. Genes are given as human symbols even where the study used another organism, and not in the table's order.

Genes (597): A4GALT, ABCA13, ABCB6, ABHD2, ACE, ACSL5, ACTBL2, ACTG1, ACVR1B, ACVR2B, ADAM19, ADAMTS10, ADAMTS14, ADAMTS15, ADAMTS16, ADAMTS5, ADAMTS9, ADGRF4, ADORA1, AGO1, AKAP5, AKR1C1, AKR1E2, ALDH6A1, ALPK1, ALX4, AMIGO1, AMIGO2, AMTN, ANKRD1, ANKRD10, ANKRD18A, ANKRD33B, ANOS1, ANPEP, AP2B1, AP2S1, AP3S1, APC2, APCDD1, APOLD1, AREL1, ARHGAP23, ARID5A, ARIH1, ARL15, ARL8A, ASB2, ASPN, ASS1, ATP6V1E2, B3GALT5, B4GALNT1, BCL7B, BDKRB1, BMF, BMP2, BMP4, BMP6, BNIP3L, BORA, BRI3, BROX, C17orf58, C1QTNF1, C20orf96, C2CD5, C3orf52, C5, CA11, CA8, CABLES2, CACNA2D3, CACNG7, CADM4, CAMK2G, CARF, CCDC137, CCDC149, CCDC159, CCDC9B, CCNE1, CCNG1, CCNQ, CCNYL1, CCT6B, CD163L1, CD248, CDCA7L, CDCP1, CDH2, CDH24, CDH6, CDHR3, CDK5R1, CDON, CEBPD, CEMIP2, CGB8, CHIC1, CHST2, CIB1, CLCA2, CLDN11, CLMN, CLNS1A, CLSTN2, CLSTN3, CLTB, CMIP, CMKLR1, CMTM8, CNKSR2, CNOT11, COG5, COL17A1, COL19A1, COL25A1, COL6A6, COL8A2, COLEC12, CORO2B, CPE, CRABP2, CREB3L2, CSRP1, CTDSPL, CTSF, CTSO, CXCL8, CYB5B, CYB5R2, CYP1A1, CYTL1, DAPK2, DBN1, DCAF6, DDR1, DENND2A, DENND3, DGAT2, DHRS7B, DHTKD1, DIO2, DIPK1B, DIRAS1, DISP2, DLX1, DLX2, DNAI3, DNAJB12, DNAJC6, DPH3, DPY30, DRAXIN, DUSP4, DUSP7, DYM, DYNC2H1, DYNLT2B, EBLN2, ECM2, EDN1, EDNRA, EEA1, EFCAB6, EFHD1, EFNA5, EHD3, ELAVL2, ELFN2, ELOVL3, ELP1, EPAS1, EPHB1, ERCC6, EVI2B, EXPH5, FAM110B, FAM117B, FAM124A, FAM168A, FAM171A2, FAM180A, FAM234B, FAM81A, FBLN2, FBLN7, FBN2, FCRLA, FER1L6, FGD6, FHAD1, FKBP1B, FLNB, FLRT2, FLRT3, FLT1, FLVCR2, FNDC10, FNDC4, FOXL1, FTCDNL1, FTSJ1, FZD6, G0S2, GABPB2, GALNT15, GALNT16, GALNT18, GATA2, GBP2, GBP5, GCKR, GCSAM, GDF6, GFPT1, GHR, GIPC3, GJA1, GJC2, GLCCI1, GLRX, GMFB, GNAZ, GNG4, GNRH1, GPC1, GPC4, GPR162, GRB14, GREB1L, GREM2, GRIK2, GUCY1A1, GUCY1B1, H1-2, H2AC11, H2AJ, H2BC12, H2BC4, H2BC5, H4C8, H4C9, HACD1, HAPLN3, HDAC11, HDAC6, HEY2, HHIP, HINT3, HMCN1, HMGCS1, HNRNPUL1, HOMER3, HOXA3, HOXA5, HPSE, HSD17B6, HSPB6, ICAM1, IDH2, IDO1, IGF2BP3, IGFBPL1, IL18BP, IL1B, IL27RA, IL6, IL6R, IQCK, IQCN, IQSEC1, ITGA10, ITGB8, ITPK1, ITPRIPL1, JOSD2, KCNA7, KCNK2, KCNK6, KCNK7, KCNMB4, KCNN4, KCTD1, KCTD12, KDELR3, KDM1B, KIF3C, KIF5A, KLF17, KLHL24, KLHL29, KLHL5, KRT14, KRT16, KRT17, KRT80, KRT9, L1CAM, LAMA2, LAYN, LBH, LFNG, LGR5, LHX4, LIMD2, LINGO1, LMAN2, LMO2, LOC102724428, LRP4, LRRC17, LRRC20, LRRC8B, LRRFIP2, LRRN4CL, MAF, MAMDC2, MAP3K14, MAP3K3, MARCKSL1, MAST4, MAX, MCTP1, MDM2, MDN1, MEGF6, MEIS2, MERTK, MEST, METRN, METTL23, MEX3A, MEX3B, MFAP5, MGAT5B, MIS18A, MISP, MN1, MORF4L1, MRAP2, MRGPRF, MRPL35, MSI2, MTMR3, MVD, MXRA5, MYBL2, MYO5B, MYPN, MYRF, NACAD, NAP1L3, NAP1L5, NCEH1, NCS1, NDRG2, NEGR1, NEMP1, NFATC2, NFIB, NKD1, NLRP10, NMNAT2, NPPB, NPR3, NQO1, NR2F2, NR3C1, NRCAM, NTN1, NUDT8, NYNRIN, ODAPH, OLFML3, OTUB2, OXTR, P2RX6, P2RY6, P4HA1, PALD1, PAPPA, PAPPA2, PASK, PCDH19, PCDHGC3, PCDHGC5, PCTP, PCYT2, PDCD5, PDE12, PDE8A, PDGFRL, PDPN, PELI1, PER2, PGM2L1, PGRMC1, PHOSPHO1, PIGN, PKIA, PKNOX2, PKP3, PLA2G4A, PLAT, PLCXD2, PLEKHA6, PLPP2, PLPPR3, PLS1, PLSCR4, PLXDC1, PLXNA2, PMP22, PODXL2, POLR2I, POLR3H, PPDPF, PPL, PRELID1, PREX1, PRNP, PROSER1, PRRT3, PRTG, PSMB10, PTGER2, PTGER4, PTGFR, PTGFRN, PTMA, PTPN22, PTPRJ, R3HDM2, RAB27B, RAB3B, RAB6A, RARRES2, RASD1, RASSF5, RBM24, RBM3, RBP4, RCN2, RELB, RGS17, RHCE, RIPK4, RMC1, RNF122, RPS6KA1, RSKR, RUMY4, SALL2, SAMD10, SBF2, SCN9A, SCUBE3, SEC23A, SECTM1, SELENOM, SEMA3D, SEMA4G, SEMA6B, SEMA6C, SEMA7A, SERINC2, SERPINE1, SETMAR, SFRP2, SFXN5, SGMS1, SHC4, SHISA4, SHISA5, SIGLEC15, SIK1, SIRPB1, SIRT2, SLAMF7, SLC14A1, SLC16A4, SLC16A7, SLC17A7, SLC19A2, SLC1A1, SLC22A23, SLC2A11, SLC2A12, SLC2A3, SLC2A4, SLC2A6, SLC30A1, SLC35F2, SLC39A10, SLC39A11, SLC46A3, SLC5A6, SLC6A6, SLC7A2, SLCO2A1, SLCO5A1, SLFNL1, SLIT2, SLIT3, SMARCD1, SMIM19, SNN, SNUPN, SORBS1, SORCS2, SOX4, SP140, SP6, SPHK1, SPINT1, SPOCK3, SPTB, SRCIN1, SRI, SSBP3, SSC5D, SSPN, ST3GAL5, ST6GAL1, ST8SIA1, STARD9, STC1, STIM2, STK38L, STK39, STMN3, STOM, SUGCT, SULF1, SULF2, SUSD2, SYPL2, SYT11, SYTL5, TBC1D5, TBC1D9B, TCERG1, TCF4, TDO2, TEAD4, TENT4A, TFAP2A, TFPI2, THBS2, THSD4, TIPE3, TLN1, TM4SF1, TMC6, TMEM260, TMEM59L, TMEM86A, TMPPE, TMSB15A, TNFRSF10D, TNFRSF1B, TNIP3, TNRC6B, TPPP, TRIB3, TRO, TRPM2, TRPM3, TSPAN2, TSPYL2, TTLL5, TWSG1, TXNIP, TXNL4A, ULBP1, ULBP3, URI1, USP2, UST, VIPR1, VIT, VPS11, VPS26B, VPS9D1, VSNL1, WASHC3, WEE1, WNT4, XKR8, ZDHHC14, ZDHHC17, ZNF114, ZNF771, ZNF792, ZSCAN2
Column: mmc4.xlsx-Table_S4-ENSEMBL_ID

Genes (609): A4GALT, ABCA13, ABCB6, ABHD2, ACE, ACSL5, ACTBL2, ACTG1, ACVR1B, ACVR2B, ADAM19, ADAMTS10, ADAMTS14, ADAMTS15, ADAMTS16, ADAMTS5, ADAMTS9, ADGRF4, ADORA1, AGO1, AKAP5, AKR1C1, AKR1E2, ALDH6A1, ALPK1, ALX4, AMIGO1, AMIGO2, AMTN, ANKRD1, ANKRD10, ANKRD18A, ANKRD33B, ANOS1, ANPEP, AP2B1, AP2S1, AP3S1, APC2, APCDD1, APOLD1, AREL1, ARHGAP23, ARID5A, ARIH1, ARL15, ARL8A, ASB2, ASPN, ASS1, ATP6V1E2, B3GALT5, B4GALNT1, BCL7B, BDKRB1, BMF, BMP2, BMP4, BMP6, BNIP3L, BORA, BRI3, BROX, C17orf58, C1QTNF1, C20orf96, C2CD5, C3orf52, C5, CA11, CA8, CABLES2, CACNA2D3, CACNG7, CADM4, CAMK2G, CARF, CCDC137, CCDC149, CCDC159, CCDC9B, CCNE1, CCNG1, CCNQ, CCNYL1, CCT6B, CD163L1, CD248, CDCA7L, CDCP1, CDH2, CDH24, CDH6, CDHR3, CDK5R1, CDON, CEBPD, CEMIP2, CGB8, CHIC1, CHST2, CIB1, CLCA2, CLDN11, CLMN, CLNS1A, CLSTN2, CLSTN3, CLTB, CMIP, CMKLR1, CMTM8, CNKSR2, CNOT11, COG5, COL17A1, COL19A1, COL25A1, COL6A6, COL8A2, COLEC12, CORO2B, CPE, CRABP2, CREB3L2, CSRP1, CTDSPL, CTSF, CTSO, CXCL8, CYB5B, CYB5R2, CYP1A1, CYTL1, DAPK2, DBN1, DCAF6, DDR1, DENND2A, DENND3, DGAT2, DHRS7B, DHTKD1, DIO2, DIPK1B, DIRAS1, DISP2, DLX1, DLX2, DNAI3, DNAJB12, DNAJC6, DPH3, DPY30, DRAXIN, DUSP4, DUSP7, DYM, DYNC2H1, DYNLT2B, EBLN2, ECM2, EDN1, EDNRA, EEA1, EFCAB6, EFHD1, EFNA5, EHD3, ELAVL2, ELFN2, ELOVL3, ELP1, EPAS1, EPHB1, ERCC6, EVI2B, EXPH5, FAM110B, FAM117B, FAM124A, FAM168A, FAM171A2, FAM180A, FAM234B, FAM81A, FBLN2, FBLN7, FBN2, FCRLA, FER1L6, FGD6, FHAD1, FKBP1B, FLNB, FLRT2, FLRT3, FLT1, FLVCR2, FNDC10, FNDC4, FOXL1, FTCDNL1, FTSJ1, FZD6, G0S2, GABPB2, GALNT15, GALNT16, GALNT18, GATA2, GBP2, GBP5, GCKR, GCSAM, GDF6, GFPT1, GHR, GIPC3, GJA1, GJC2, GLCCI1, GLRX, GMFB, GNAZ, GNG4, GNRH1, GPC1, GPC4, GPR162, GRB14, GREB1L, GREM2, GRIK2, GUCY1A1, GUCY1B1, H1-2, H2AC11, H2AJ, H2BC12, H2BC4, H2BC5, H4C8, H4C9, HACD1, HAPLN3, HDAC11, HDAC6, HEY2, HHIP, HINT3, HMCN1, HMGCS1, HNRNPUL1, HOMER3, HOXA3, HOXA5, HPSE, HSD17B6, HSPB6, ICAM1, IDH2, IDO1, IGF2BP3, IGFBPL1, IL18BP, IL1B, IL27RA, IL6, IL6R, IQCK, IQCN, IQSEC1, ITGA10, ITGB8, ITPK1, ITPRIPL1, JOSD2, KCNA7, KCNK2, KCNK6, KCNK7, KCNMB4, KCNN4, KCTD1, KCTD12, KDELR3, KDM1B, KIF3C, KIF5A, KLF17, KLHL24, KLHL29, KLHL5, KRT14, KRT16, KRT17, KRT80, KRT9, L1CAM, LAMA2, LAYN, LBH, LFNG, LGR5, LHX4, LIMD2, LINGO1, LMAN2, LMO2, LRP4, LRRC17, LRRC20, LRRC8B, LRRFIP2, LRRN4CL, MAF, MAMDC2, MAP3K14, MAP3K3, MARCKSL1, MAST4, MAX, MCTP1, MDM2, MDN1, MEGF6, MEIS2, MERTK, MEST, METRN, METTL23, MEX3A, MEX3B, MFAP5, MGAT5B, MIS18A, MISP, MN1, MORF4L1, MRAP2, MRGPRF, MRPL35, MSI2, MT-ATP6, MT-ATP8, MT-CO1, MT-CO3, MT-CYB, MT-ND1, MT-ND2, MT-ND3, MT-ND4, MT-ND4L, MTMR3, MVD, MXRA5, MYBL2, MYO5B, MYPN, MYRF, NACAD, NAP1L3, NAP1L5, NCEH1, NCS1, NDRG2, NEGR1, NEMP1, NFATC2, NFIB, NKD1, NLRP10, NMNAT2, NOX5, NPPB, NPR3, NQO1, NR2F2, NR3C1, NRCAM, NTN1, NUDT8, NYNRIN, ODAPH, OLFML3, OTUB2, OXTR, P2RX6, P2RY6, P4HA1, PAK6, PALD1, PAPPA, PAPPA2, PASK, PCDH19, PCDHGC3, PCDHGC5, PCTP, PCYT2, PDCD5, PDE12, PDE8A, PDGFRL, PDPN, PELI1, PER2, PGM2L1, PGRMC1, PHOSPHO1, PIGN, PKIA, PKNOX2, PKP3, PLA2G4A, PLAT, PLCXD2, PLEKHA6, PLPP2, PLPPR3, PLS1, PLSCR4, PLXDC1, PLXNA2, PMP22, PODXL2, POLR2I, POLR3H, PPDPF, PPL, PRELID1, PREX1, PRNP, PROSER1, PRRT3, PRTG, PSMB10, PTGER2, PTGER4, PTGFR, PTGFRN, PTMA, PTPN22, PTPRJ, R3HDM2, RAB27B, RAB3B, RAB6A, RARRES2, RASD1, RASSF5, RBM24, RBM3, RBP4, RCN2, RELB, RFLNA, RGS17, RHCE, RIPK4, RMC1, RNF122, RPS6KA1, RSKR, RUMY4, SALL2, SAMD10, SBF2, SCN9A, SCUBE3, SEC23A, SECTM1, SELENOM, SEMA3D, SEMA4G, SEMA6B, SEMA6C, SEMA7A, SERINC2, SERPINE1, SETMAR, SFRP2, SFXN5, SGMS1, SHC4, SHISA4, SHISA5, SIGLEC15, SIK1, SIRPB1, SIRT2, SLAMF7, SLC14A1, SLC16A4, SLC16A7, SLC17A7, SLC19A2, SLC1A1, SLC22A23, SLC2A11, SLC2A12, SLC2A3, SLC2A4, SLC2A6, SLC30A1, SLC35F2, SLC39A10, SLC39A11, SLC46A3, SLC5A6, SLC6A6, SLC7A2, SLCO2A1, SLCO5A1, SLFNL1, SLIT2, SLIT3, SMARCD1, SMIM19, SNN, SNUPN, SORBS1, SORCS2, SOX4, SP140, SP6, SPHK1, SPINT1, SPOCK3, SPTB, SRCIN1, SRI, SSBP3, SSC5D, SSPN, ST3GAL5, ST6GAL1, ST8SIA1, STARD9, STC1, STIM2, STK38L, STK39, STMN3, STOM, SUGCT, SULF1, SULF2, SUSD2, SYPL2, SYT11, SYTL5, TBC1D5, TBC1D9B, TCERG1, TCF4, TDO2, TEAD4, TENT4A, TFAP2A, TFPI2, THBS2, THSD4, TIPE3, TLN1, TM4SF1, TMC6, TMEM260, TMEM59L, TMEM86A, TMPPE, TMSB15A, TNFRSF10D, TNFRSF1B, TNIP3, TNRC6B, TPPP, TRIB3, TRO, TRPM2, TRPM3, TSPAN2, TSPYL2, TTLL5, TWSG1, TXNIP, TXNL4A, ULBP1, ULBP3, URI1, USP2, UST, VIPR1, VIT, VPS11, VPS26B, VPS9D1, VSNL1, WASHC3, WEE1, WNT4, XKR8, ZDHHC14, ZDHHC17, ZNF114, ZNF771, ZNF792, ZSCAN2
Column: mmc4.xlsx-Table_S4-symbol

Paper: PMC11787672
